Paper: PMC11906855
Gene lists read by software from the paper's tables and supplementary files (Rummagene). Names were converted to human gene symbols, whatever the organism studied; row order is not kept.

Column: 41598_2025_Article_93208.nxml-Table_2-Genes
Genes (6): CD300LG, COMP, IGSF10, MAMDC2, SACK1D, SEMA3G

Column: 41598_2025_93208_MOESM3_ESM.xls-Supplementary_Table_1-The_expression_profiles_of_154_DEGs
Genes (152): ABCA6, ACKR1, ACTG2, ACVR1C, ADAMDEC1, ADH1B, ADH1C, ADIPOQ, AKR1C2, AKR1C3, ANK2, AOC3, APCDD1, APOD, ASPM, BUB1B, CAV1, CAV2, CAVIN2, CCL28, CCNB1, CCNB2, CCNE2, CD300LG, CD36, CDC20, CDK1, CDO1, CEACAM6, CENPA, CEP55, CFD, CHL1, CHRDL1, CIDEA, CIDEC, CKS2, CLDN8, COL10A1, COL11A1, COL6A6, COMP, COXFA4L3, CRYAB, CSN1S1, CTHRC1, CXCL10, CXCL9, DLGAP5, DLK1, DMD, DTL, EBF1, ECRG4, EDNRB, EMP1, EZH2, FABP4, FHL1, FMO2, FOSB, FXYD1, G0S2, GABRP, GHR, GINS1, GJB2, GPAM, GPC3, GPRC5A, GPX3, HBA2, HLF, HMMR, HOXA5, ID4, IFI6, IGF1, IGFBP6, IGSF10, IL33, IRX1, ITIH5, ITM2A, KIF20A, KIF4A, KIT, KLHL13, KRT14, LEP, LIPE, LMOD1, LPL, LRRN4CL, LYVE1, MAMDC2, MAOA, MATN2, MELK, MEOX2, MFAP4, MME, MMP1, MT1M, NDRG2, NEK2, NUF2, NUSAP1, OGN, OXTR, PALMD, PBK, PCK1, PCLAF, PCOLCE2, PLAC9, PLIN1, PLIN4, PLPP4, PPP1R14A, PPP1R1A, PRC1, PTTG1, RBP4, RBP7, RRM2, RSPO3, S100A7, S100P, SACK1D, SCGB3A1, SEMA3G, SFRP1, SOX10, SRPX, SYNM, SYNPO2, TCEAL7, TF, TGFBR3, TIMP4, TMEM100, TNMD, TOP2A, TPX2, TTK, UBE2C, UBE2T, UHRF1, WIF1, ZBTB16, ZWINT
